Paper: PMC10028036
Gene lists read by software from the paper's tables and supplementary files (Rummagene). Names were converted to human gene symbols, whatever the organism studied; row order is not kept.

Column: CAM4-12-6009-s003.xlsx-Table_S2-Unnamed_1
Caption: identified in 87% (39 out of 45) of tumor tissue samples (Figure 1A, Table **S2**)  Table S2 Table S3  Click here for additional data file
Genes (167): PBRM1 MSH2 EMSY SGK1 POT1 AKT2 DDR2 GATA3 RARA LRP1B TEK CBL RELN KEAP1 VEGFA MYC BRCA1 ETV1 ADGRB3 NF1 KDM5A IDH2 ATRX BRIP1 VHL IGF1R SMARCB1 FOXL2 POLE MAP3K4 GRM8 FLT4 POLH AKT3 TTF1 ATM AURKB ALDH2 FGFR3 CEBPA ARID1A SRSF2 MLH1 DICER1 CDH1 MAP2K4 PALB2 CDK4 EPHA3 KRAS AXL NOTCH2 JUN EP300 ARID1B PTK2 NFE2L2 RAD50 PPARD BMPR1A KMT2A GNAQ ALK AR NF2 MRE11 CDK6 ABCB1 MDM4 RUNX1T1 SMAD4 TOP1 NOTCH1 JAK2 PARP1 PAK3 DNMT3A MYCN DENND1A PTPRD SETD2 CCNE1 KIT ROS1 MSH6 ERCC4 RAD51D WRN MDM2 BAP1 FLT1 MEF2B MCL1 TERT PRSS1 BRCA2 MLH3 ERBB3 PTEN KMT2B SETBP1 NKX2-1 HGF CTNNB1 EZH2 CYP2D6 DLL3 ERCC5 FANCF MTOR RET RICTOR LHCGR BCR ASXL1 CBLB PMS1 EGFR IL7R STK11 MET PTCH1 BARD1 PKHD1 CDK12 APC STAG2 GNAS PIK3CA SMARCA4 NTRK3 PIK3R1 ARAF FGFR4 CREBBP RAD51B RUNX1 YAP1 MED12 ATR CHD4 NTRK1 EPAS1 FGFR1 RB1 CDKN2B CDKN2A CCND1 JAK1 CD274 NSD1 BTK FAT1 CDKN1B BRAF KDM6A PDCD1LG2 TP53 TGFBR2 DPYD SMO BLM RECQL4 PAX5 FGF19 JAK3 TSC1

Column: CAM4-12-6009-s003.xlsx-Table_S3-Unnamed_3
Caption: identified in 87% (39 out of 45) of tumor tissue samples (Figure 1A, Table **S2**)  Table S2 Table S3  Click here for additional data file
Genes (7): MET BRAF FGFR2 RET EGFR FGFR1 FLT3
